Gene lists read by software from the paper's tables and supplementary files (Rummagene). Names were converted to human gene symbols, whatever the organism studied; row order is not kept.

Genes (8): BAX, FTH1, GAPDH, GFAP, GPX4, MT-CO2, NLRP3, NOX1
Column: iovs-66-4-46.nxml-Table-Antibodies

Paper: PMC12013678
